Paper: PMC7878189
Source: Rummagene, which extracts columns of genes from supplementary tables. Genes are given as human symbols even where the study used another organism, and not in the table's order.

Column: 41388_2020_1591_MOESM10_ESM.xlsx-HT29_vs_HIEC_siggenes05_sa-Unnamed_5; 41388_2020_1591_MOESM10_ESM.xlsx-HT29_vs_HIEC_siggenes05_sa-Unnamed_6
Caption: HT29 cell line (Fig. 4B) [3, 24]. This was supported by the enrichment of LGR**5**  Table-S5
Genes (96): ACKR3 ADAM23 ADAMTS1 ADAMTS19 ADAMTS5 AEBP1 AJAP1 AMOTL1 ANO4 ANTXR1 BNC1 CACNA2D1 CARD16 CBLN2 CD248 CHL1 CHRM2 CLEC2B CNRIP1 COL11A1 COL1A2 COL3A1 COL5A1 COL6A2 COL6A3 CYTL1 DKK3 EDIL3 EFEMP1 EFS EPHA5 FAM20C FIBIN FOXF1 FOXF2 FST GDF6 GFRA1 GJA1 GNG11 GYPC HGF HS3ST3A1 IGFBP3 IGFBP5 IL6 INA ITGA5 ITGB3 KRTAP1-5 LEF1 LHFPL6 LPL MICU3 MMP2 MSC MUSK MXRA5 NKX2-3 NLGN1 NPTX1 NPY NTF3 NTM PCDH18 PCDHGB5 PDCD1LG2 PDGFRB PLAT PLPP4 PRRX2 PTN PTX3 RTL8C SCN3A SCN5A SDK1 SGCE SGIP1 SLC15A3 SLC22A17 SLFN12 SMIM10 SNAI2 SPARC STK32B TIMP3 TRPA1 TSHZ3 TSPYL5 TWIST1 UNC5C VEGFC WNT5A WNT5B ZNF804A

Column: 41388_2020_1591_MOESM11_ESM.xlsx-Silenced_in_CRC_cells-Suppl_Table-6_Genes_co-occupied_by_G9a_and_H3K9me2_in_CCSCs_and_significantly_modulated_in_CRC_vs_normal_intestinal_progenitor_cells
Caption: previously treated with a G9a inhibitor (vs. vehicle control) (Fig. 4A). Thus, BIX and UNC0**6**  Table-S6
Genes (173): ABCA8 ACACB ACTG1 ADAR ADCY9 ADM AMPD3 APPBP2 ARHGEF18 ASAP1 ATRNL1 B3GALT2 BAG3 BRD4 C16orf95 C2CD2 CACNA2D3 CACNG7 CALCOCO2 CAPZB CCBE1 CCND1 CD40 CD44 CECR2 CEP112 CHST15 CHST2 CLTC CNN3 CNNM1 COL14A1 COL5A1 COL8A1 COTL1 CPEB4 CPQ CRISPLD2 CTHRC1 CYGB DNM3 DUSP4 EFCAB13 EMC2 ERICH1 EXOC6B FAM135B FBXO42 FBXO43 FN3K FOXL1 GBF1 GEM GFRA1 GLIS3 GNA12 GPRC5B GRIP2 GRK5 HAS2 HIF1AN HPCAL1 HPS1 HPSE2 HSBP1 HSPA12A IFITM3 JPT1 KCNIP2 KCNJ2 KCNQ3 LAMP1 LMF1 LOXL4 LPCAT1 LRP12 LYST MAFB MGAT5 MGAT5B MICOS13 MMP14 MMP16 MPHOSPH6 MSRB3 MYADM NBPF10 NBPF15 NBPF20 NFATC1 NFKB2 NIBAN2 NKX2-3 NME5 NMT2 NOMO1 NPTX1 NR3C1 NT5C2 NTRK3 OAT OBSCN PALLD PARD6G PDGFRA PHF21B PIEZO1 PKD1L2 PLCB4 PLPP4 PRCD PRKAR1A PSD PTGR1 PTPRN2 PTPRS PTPRU QRICH2 RAB11FIP2 RANBP6 RAPGEF1 RASGRF2 RBM20 RGS9 RNASE10 RNF213 SBNO2 SDC2 SDK1 SEMA6A SLC1A3 SLC35B1 SLC35F6 SMAD7 SP110 SPSB1 SSBP3 SSC5D ST6GALNAC2 STOM STOML1 SULF1 SZRD1 TAF1C TANC2 TAOK3 TBKBP1 TBX18 TBX2 TMEM115 TMEM119 TMEM150C TMEM181 TMEM184B TNFRSF11B TNPO1 TRIM17 TRIM55 TRIO TRPA1 TRPM4 TSPYL5 TUBB3 TYW2 UBE2G2 WASHC1 WDR7 WIPI1 WWTR1 ZFP36L1 ZFPM2 ZNF287 ZNF469

Column: 41388_2020_1591_MOESM11_ESM.xlsx-Upregulated_in_CRC_cells-Unnamed_0
Caption: previously treated with a G9a inhibitor (vs. vehicle control) (Fig. 4A). Thus, BIX and UNC0**6**  Table-S6
Genes (165): ABCF2 ADAMTS17 ADAP1 ADPRHL1 ADRA2A ANK3 ANKRD10 ANO1 ANXA13 APOH ARHGEF19 ATAD3C ATE1 BRSK2 BUB3 C16orf46 CA4 CACNG4 CCSER1 CD200 CDC42EP4 CENPN CFAP126 CHEK2 CHRAC1 CMIP CTBP2 DDX55 DERL1 DISP3 DLX4 DNAH2 DSCC1 DUS1L DYNC2LI1 EFR3A ENHO EPPK1 EPS8 EPS8L2 ERN1 FAM241B FANK1 FBXW7 FCHO1 FGFR2 GDPD5 GLDN GOLGA7B GPRC5C GSDMB GSE1 HAS3 HELZ HNF1B HNF4G HOXB3 ICOSLG IER2 IKZF3 KLHDC4 KPNA7 LGR6 LIG1 LRATD2 LRRC8B MAL2 MAP2K6 MED13 MEN1 MLYCD MRPL45 MTSS1 MYC MYRF NECTIN1 NOLC1 NOP14 NPIPB5 NTAQ1 PABPC1 PAK4 PAX7 PDZD8 PECAM1 PHACTR3 PIK3AP1 PITPNC1 PLCE1 PLCG2 POLD3 POLL POLR2K POU5F1B PPARGC1B PPP2R2C PPP2R3B PRKX PSRC1 PTK2 PYCR1 PYCR3 QTGAL RAB37 RAB40B RAB4A RAN RBM4 RHPN1 RNF139 RPH3AL RPP21 S100A5 SAMD12 SBSPON SFPQ SHTN1 SIPA1L3 SLC25A19 SLC45A4 SMC3 SORBS2 SOX9 SPINK4 SPOPL ST3GAL1 ST3GAL6 ST6GALNAC1 TAF2 TAF4B TBC1D16 TBC1D31 TBCCD1 TBCD TCF7L2 TEX19 TGFA TMEM177 TMEM92 TNS1 TOB1 TPD52 TRAPPC9 TRIB1 TRIM37 TRPS1 TRPV3 TSNARE1 TTLL6 TULP4 UBAC2 UBXN2B UCHL5 UTP18 VAV1 VRK1 WDR54 WNT10A XPNPEP1 YPEL2 ZHX1 ZHX2 ZMYND8 ZNF638 ZNF704

Column: 41388_2020_1591_MOESM8_ESM.xlsx-t_hESC_BIX_siggenes05_salmon_tx-Unnamed_5
Caption: would exhibit low DNA methylation levels independently of G9a activation state (Fig. S2E, F) [**3**]  Table-S3
Genes (535): AAGAB AAK1 ABCC6 ABCE1 ABCF2 ABL2 ADCY2 ADISSP AGMAT AHCY AJAP1 AKAP9 ALCAM ALDH1A1 AMD1 AMER2 APEX1 ARFGEF3 ARHGAP45 ARHGEF28 ARID1A ARL16 ARPC5L ASH1L ATP10D ATP1B2 ATP5MC1 ATP5MG AURKAIP1 B3GALT5 B3GNT7 BAZ2A BCAR1 BCCIP BCL9 BGN BID BIRC6 BNIP3 BRD4 BRMS1 BTBD17 C11orf98 C2CD3 C5orf24 CABIN1 CBFA2T2 CBL CCDC183 CCDC85B CCNA2 CCSER1 CCT2 CCZ1B CD2 CDC123 CDC45 CDH1 CDKN1A CENPU CEP250 CEP85L CHCHD6 CHD2 CHD6 CHKA CHRM3 CISD3 CIT CLIC6 CMSS1 CNBP CNGA1 COBL COBLL1 COMMD4 COMTD1 COPRS COPZ2 COX14 CRCP CREBRF CREG1 CRX CRYBG3 CRYL1 CSTF3 CTAGE15 CTPS1 CUL7 CXCR4 CYP26A1 CYP2B6 CYP3A5 CYTH1 DCAF13 DCTPP1 DDR2 DDX18 DDX27 DDX39B DEGS2 DENND4B DEPDC1B DGKZ DICER1 DNAAF2 DNAJC2 DNHD1 DOCK6 DPM1 DPY30 DRG1 DSCC1 DSP DST DUSP23 DUSP6 DYRK1B E2F1 EBNA1BP2 ECSIT EEF1E1 EFNB1 EIF3B EIF4A3 ELOC ELOF1 EMG1 ENPP1 EP300 EP400 EPG5 EPPK1 ERVK3-1 ESRRB EXOSC7 EZH2 F5 FABP5 FAM187A FARSB FAT1 FAT4 FBXO3 FGF11 FHL2 FKBP11 FN1 FPGS FREM2 FUT3 GABRE GABRP GBF1 GCN1 GEMIN6 GET3 GFUS GINS2 GIPC2 GNL3 GOLGA2 GON7 GPAT3 GPATCH4 GPS2 GRPR H2AZ1 HAT1 HECTD4 HECW1 HERC2 HES3 HHLA1 HIPK2 HMGB1 HNRNPAB HNRNPM HSD17B10 HSPA14 HSPA9 HSPBP1 HSPG2 HTR2C HUWE1 ICAM1 IDS IFT57 IGF2R IGSF9B ILF2 IMP3 IMP4 IMPDH1 IRS2 ISG20 ISOC2 ITPA JMJD7-PLA2G4B KAZALD1 KCMF1 KCNJ2 KDM4B KIAA1671 KIF1A KIF21B KIFC3 KLF13 KMT2B KMT2D KRT19 LAMB2 LCN9 LCOR LEFTY1 LMTK2 LOC102724594 LPAR6 LPIN2 LPP LRAT LRIG1 LRP1 LRRK1 LSM3 LTV1 LYAR LYN MACF1 MAFB MAGOH MALSU1 MAN2A2 MAP1B MAP3K9 MARCKSL1 MARF1 MARK1 MAST4 MAVS MCM5 MEA1 MECOM MESD MEST MFGE8 MFSD1 MFSD6 MFSD8 MGA MICB MLXIPL MNT MRM3 MRPL15 MRPL20 MRPL21 MRPL3 MRPL41 MRPL50 MRPL57 MRPL58 MRPL9 MRPS12 MRPS23 MRPS26 MRPS34 MT1E MT1F MT1G MT1X MT2A MTARC1 MTCL2 MTERF3 MTG1 MTMR3 MTMR4 MXD1 MYO15B NAA10 NAA20 NAE1 NAGPA NAP1L4 NBPF12 NBPF19 NBPF26 NCOR2 NDRG1 NDUFA11 NDUFA6 NDUFB8 NDUFB9 NDUFS3 NELFCD NFAT5 NHLRC2 NHP2 NHSL2 NIFK NIP7 NIPA1 NISCH NLE1 NME1 NOL6 NOLC1 NOP16 NOP56 NOP58 NOS1 NOTCH3 NPM1 NPM2 NR2F2 NT5DC3 NTMT1 NUP210 NUP88 OBSCN ODC1 ONECUT2 ORC1 OTX2 PAG1 PAK1IP1 PAPPA2 PARL PCED1B PCLO PCSK9 PDCD5 PDCD6 PDE1C PDF PDGFC PDLIM2 PES1 PFDN6 PHIP PIGA PINK1 PITPNA PKD1 PKDCC PLA2G2A PLA2G6 PLAAT3 PLEC PLEKHH2 PLEKHM3 PMF1 PMPCA PMPCB PNO1 POLD2 POLR2A POLR2F POP5 PPAN PPIL1 PPP1R13B PPP1R14B PPP1R1B PQBP1 PRAG1 PRDX1 PRKAR1B PRMT1 PRMT5 PRPF19 PRSS8 PSG9 PSMC4 PSMC5 PSMC6 PSMD3 PSME3 PSMG4 PURB R3HDM2 RAB3B RABEPK RABGGTB RAC3 RAD54L2 RANBP1 RAPH1 RASAL2 RASGRF1 RBM3 RBM8A RERE RFC4 RNF139 RPF2 RPL22L1 RPL39L RPS26 RPUSD2 RRM2 RRP1 RRP9 RRS1 SCAMP2 SCAMP4 SCGB3A2 SELENOH SEPHS1 SERPINB9 SERTAD2 SETD1B SF3A3 SIVA1 SLBP SLC24A2 SLC25A16 SLC25A32 SLC25A44 SLC27A2 SLC35E2B SLC38A5 SLC5A3 SLITRK1 SLITRK3 SLX4 SLX9 SMCR8 SMG1 SMIM10L2A SNRNP25 SNRPB SNRPC SNRPD1 SNRPD2 SNRPE SNRPG SNTB2 SOX6 SP2 SPEN SPRY3 SRCAP SRM SRRM2 SRSF2 SRSF7 SSU72 STK26 SULF1 SULT1C4 SUN2 SYNJ1 SYT6 SYT7 TACR1 TAF1 TAF1L TAGLN TBC1D8B TESC TET3 TFAM TFDP1 THOP1 THY1 TIMM44 TIMM50 TIMM8B TIMMDC1 TMBIM1 TMEM14B TMEM237 TMEM63A TNFRSF10B TNRC18 TOMM40 TOMM5 TOMM6 TOP1MT TRA2B TRAPPC2L TRAPPC4 TRMT11 TRMT112 TRMT61A TRPV6 TRRAP TSHZ1 TUBA4A TUFM TXNDC17 TXNL4A TXNRD2 TYW3 U2AF2 UAP1 UAP1L1 UBE2I UBR4 UBXN8 UFC1 UHRF1 UNG UPRT UQCC3 UQCRQ URB2 USP34 UTP11 UTP18 VGF WDR46 WDR5 WDTC1 WNK1 WNT8A ZBTB37 ZCCHC17 ZFAND1 ZFHX4 ZMAT3 ZNF222 ZNF275 ZNF445 ZNF583 ZNF593 ZNF799 ZNF800 ZSCAN18 ZSWIM8 ZXDC ZZEF1

Column: 41388_2020_1591_MOESM8_ESM.xlsx-t_hESC_BIX_siggenes05_salmon_tx-Unnamed_6
Caption: would exhibit low DNA methylation levels independently of G9a activation state (Fig. S2E, F) [**3**]  Table-S3
Genes (536): AAGAB AAK1 ABCC6 ABCE1 ABCF2 ABL2 ADCY2 ADISSP AGMAT AHCY AJAP1 AKAP9 ALCAM ALDH1A1 AMD1 AMER2 APEX1 ARFGEF3 ARHGAP45 ARHGEF28 ARID1A ARL16 ARPC5L ASH1L ATP10D ATP1B2 ATP5MC1 ATP5MG AURKAIP1 B3GALT5 B3GNT7 BAZ2A BCAR1 BCCIP BCL9 BGN BID BIRC6 BNIP3 BRD4 BRMS1 BTBD17 C11orf98 C2CD3 C5orf24 CABIN1 CBFA2T2 CBL CCDC183 CCDC85B CCNA2 CCSER1 CCT2 CCZ1B CD2 CDC123 CDC45 CDH1 CDKN1A CENPU CEP250 CEP85L CHCHD6 CHD2 CHD6 CHKA CHRM3 CISD3 CIT CLIC6 CMSS1 CNBP CNGA1 COBL COBLL1 COMMD4 COMTD1 COPRS COPZ2 COX14 CRCP CREBRF CREG1 CRX CRYBG3 CRYL1 CSTF3 CTAGE15 CTPS1 CUL7 CXCR4 CYP26A1 CYP2B6 CYP3A5 CYTH1 DCAF13 DCTPP1 DDR2 DDX18 DDX27 DDX39B DEGS2 DENND4B DEPDC1B DGKZ DICER1 DNAAF2 DNAJC2 DNHD1 DOCK6 DPM1 DPY30 DRG1 DSCC1 DSP DST DUSP23 DUSP6 DYRK1B E2F1 EBNA1BP2 ECSIT EEF1E1 EFNB1 EIF3B EIF4A3 ELOC ELOF1 EMG1 ENPP1 EP300 EP400 EPG5 EPPK1 ERVK3-1 ESRRB EXOSC7 EZH2 F5 FABP5 FAM187A FARSB FAT1 FAT4 FBXO3 FGF11 FHL2 FKBP11 FN1 FPGS FREM2 FUT3 GABRE GABRP GBF1 GCN1 GEMIN6 GET3 GFUS GINS2 GIPC2 GNL3 GOLGA2 GON7 GPAT3 GPATCH4 GPS2 GRPR H2AZ1 HAT1 HECTD4 HECW1 HERC2 HES3 HHLA1 HIPK2 HMGB1 HNRNPAB HNRNPM HSD17B10 HSPA14 HSPA9 HSPBP1 HSPG2 HTR2C HUWE1 ICAM1 IDS IFT57 IGF2R IGSF9B ILF2 IMP3 IMP4 IMPDH1 IRS2 ISG20 ISOC2 ITPA JMJD7-PLA2G4B KAZALD1 KCMF1 KCNJ2 KDM4B KIAA1671 KIF1A KIF21B KIFC3 KLF13 KMT2B KMT2D KRT19 LAMB2 LCN9 LCOR LEFTY1 LMTK2 LOC102724594 LPAR6 LPIN2 LPP LRAT LRIG1 LRP1 LRRK1 LSM3 LTV1 LYAR LYN MACF1 MAFB MAGOH MALSU1 MAN2A2 MAP1B MAP3K9 MARCKSL1 MARF1 MARK1 MAST4 MAVS MCM5 MEA1 MECOM MESD MEST MFGE8 MFSD1 MFSD6 MFSD8 MGA MICB MLXIPL MNT MRM3 MRPL15 MRPL20 MRPL21 MRPL3 MRPL41 MRPL50 MRPL57 MRPL58 MRPL9 MRPS12 MRPS23 MRPS26 MRPS34 MT1E MT1F MT1G MT1X MT2A MTCL2 MTERF3 MTG1 MTMR3 MTMR4 MXD1 MYO15B NAA10 NAA20 NAE1 NAGPA NAP1L4 NBPF12 NBPF19 NBPF26 NCOR2 NDRG1 NDUFA11 NDUFA6 NDUFB8 NDUFB9 NDUFS3 NELFCD NFAT5 NHLRC2 NHP2 NHSL2 NIFK NIP7 NIPA1 NISCH NLE1 NME1 NOL6 NOLC1 NOP16 NOP56 NOP58 NOS1 NOTCH3 NPM1 NPM2 NR2F2 NT5DC3 NTMT1 NUP210 NUP88 OBSCN ODC1 ONECUT2 ORC1 OTX2 PAG1 PAK1IP1 PAPPA2 PARL PCED1B PCLO PCSK9 PDCD5 PDCD6 PDE1C PDF PDGFC PDLIM2 PES1 PFDN6 PHIP PIGA PINK1 PITPNA PKD1 PKDCC PLA2G2A PLA2G6 PLAAT3 PLEC PLEKHH2 PLEKHM3 PMF1 PMPCA PMPCB PNO1 POLD2 POLR2A POLR2F POP5 PPAN PPIL1 PPP1R13B PPP1R14B PPP1R1B PQBP1 PRAG1 PRDX1 PRKAR1B PRMT1 PRMT5 PRPF19 PRRC2B PRSS8 PSG9 PSMC4 PSMC5 PSMC6 PSMD3 PSME3 PSMG4 PURB R3HDM2 RAB3B RABEPK RABGGTB RAC3 RAD54L2 RANBP1 RAPH1 RASAL2 RASGRF1 RBM3 RBM8A RERE RFC4 RNF139 RPF2 RPL22L1 RPL39L RPS26 RPUSD2 RRM2 RRP1 RRP9 RRS1 SCAMP2 SCAMP4 SCGB3A2 SCNM1 SELENOH SEPHS1 SERPINB9 SERTAD2 SETD1B SF3A3 SIVA1 SLBP SLC24A2 SLC25A16 SLC25A32 SLC25A44 SLC27A2 SLC35E2B SLC38A5 SLC5A3 SLITRK1 SLITRK3 SLX4 SLX9 SMCR8 SMG1 SMIM10L2A SNRNP25 SNRPB SNRPC SNRPD1 SNRPD2 SNRPE SNRPG SNTB2 SOX6 SP2 SPEN SPRY3 SRCAP SRM SRRM2 SRSF2 SRSF7 SSU72 STK26 SULF1 SULT1C4 SUN2 SYNJ1 SYT6 SYT7 TACR1 TAF1 TAF1L TAGLN TBC1D8B TESC TET3 TFAM TFDP1 THOP1 THY1 TIMM44 TIMM50 TIMM8B TIMMDC1 TMBIM1 TMEM14B TMEM237 TMEM63A TNFRSF10B TNRC18 TOMM40 TOMM5 TOMM6 TOP1MT TRA2B TRAPPC2L TRAPPC4 TRMT11 TRMT112 TRMT61A TRPV6 TRRAP TSHZ1 TUBA4A TUFM TXNDC17 TXNL4A TXNRD2 TYW3 U2AF2 UAP1 UAP1L1 UBE2I UBR4 UBXN8 UFC1 UHRF1 UNG UPRT UQCC3 UQCRQ URB2 USP34 UTP11 UTP18 VGF WDR46 WDR5 WDTC1 WNK1 WNT8A ZBTB37 ZCCHC17 ZFAND1 ZFHX4 ZMAT3 ZNF222 ZNF275 ZNF445 ZNF583 ZNF593 ZNF799 ZNF800 ZSCAN18 ZSWIM8 ZXDC ZZEF1

Column: 41388_2020_1591_MOESM15_ESM.xlsx-Sheet1-Suppl_Table-10_List_of_qPCR_primers_used_in_this_study
Caption: ABI 7500 Real-Time PCR System. Primer sequences used in this study are presented in Table-S**10**  Table-S10
Genes (21): APEX1 CCNA2 CDC45 CDKN1A DPP4 GAPDH KDM1A KDM4B KLF4 KRT20 LGR5 MCM5 MLXIPL NAA10 ORC1 PROM1 PTK6 SOX6 SOX9 SRSF2 WNT8A

Column: 41388_2020_1591_MOESM9_ESM.xlsx-annotated_1kb_overlap_G9a_H3K9m-Unnamed_16
Caption: functional role of G9a HMTase activity in CCSC populations from patient-derived tumor samples (Fig. S**4**)  Table-S4
Genes (570): ABCA8 ABCF2 ACACB ACSF3 ACTG1 ADAMTS17 ADAP1 ADAR ADCY8 ADCY9 ADGRD1 ADM ADPRHL1 ADRA2A AKR1E2 AMPD3 ANK3 ANKRD10 ANKRD11 ANO1 ANXA13 APOH APPBP2 ARHGEF18 ARHGEF19 ARMH3 ASAP1 ATAD3C ATE1 ATP1A4 ATRNL1 B3GALT2 BAG3 BANP BRD4 BRMS1L BRSK2 BTAF1 BUB3 C10orf120 C10orf90 C16orf46 C16orf82 C16orf95 C1orf94 C2CD2 C8orf89 CA10 CA11 CA4 CA5A CABP5 CACNA1A CACNA1G CACNA2D3 CACNG1 CACNG3 CACNG4 CACNG5 CACNG7 CACUL1 CALCOCO2 CAPZB CBFA2T3 CCBE1 CCDC137 CCDC40 CCN3 CCND1 CCSER1 CD200 CD22 CD300A CD300E CD300LD CD300LF CD40 CD44 CDC42EP4 CDH17 CDK5R2 CECR2 CENPN CEP112 CFAP126 CFAP73 CHCT1 CHD5 CHEK2 CHRAC1 CHST15 CHST2 CIMAP1D CIZ1 CLTC CMIP CNBD1 CNN3 CNNM1 CNPY1 COL14A1 COL22A1 COL26A1 COL5A1 COL8A1 COTL1 COX6C CPEB4 CPLANE2 CPQ CPXM2 CRISPLD2 CRTAC1 CSF3R CSNK2A3 CTBP2 CTHRC1 CXCR2 CYB561 CYGB CYP11B2 CYTH1 DCAF4L2 DCBLD2 DDX55 DEFB116 DERL1 DHX8 DISP3 DLX4 DMBT1 DNAAF1 DNAH17 DNAH2 DNAH6 DNAI2 DNAJC5B DNM3 DNTT DPCD DRC8 DSCC1 DUS1L DUSP12 DUSP4 DYNC2LI1 E2F3 EEF1AKMT1 EFCAB13 EFCAB3 EFR3A ELOVL3 EMC2 EMC8 ENGASE ENHO ENTREP2 EPPK1 EPS8 EPS8L2 ERICH1 ERN1 ESYT2 EXOC6B EYA2 FAAP20 FAM135B FAM204A FAM20A FAM241B FAM53A FAM53B FANCA FANK1 FBXO42 FBXO43 FBXW7 FCHO1 FGFR2 FLNB FN3K FOCAD FOXL1 GAP43 GBF1 GCSAM GDPD5 GEM GFRA1 GIP GLDN GLIS3 GNA12 GNAT2 GNG13 GOLGA1 GOLGA7B GPAM GPR26 GPRC5B GPRC5C GRID1 GRIP2 GRK5 GSAP GSDMB GSDMC GSE1 GTF2E1 H2AC25 H2BC26 H3-4 HACD3 HAS2 HAS3 HBD HDAC5 HELZ HIF1AN HJV HMGA2 HMHB1 HNF1B HNF4G HNMT HNRNPCL2 HOXB3 HPCAL1 HPS1 HPSE2 HRNR HS3ST2 HSBP1 HSPA12A ICAM2 ICOSLG IER2 IFITM3 IFT43 IKZF3 IL10 INSR IRF8 IRX4 JAG1 JAML JPH3 JPT1 KCNB2 KCNG4 KCNIP2 KCNJ2 KCNK13 KCNK18 KCNK9 KCNQ3 KEAP1 KLF10 KLHDC4 KLHL36 KPNA7 KRTAP12-2 KRTAP13-3 KRTAP2-2 LAMP1 LEAP2 LGR6 LIG1 LMF1 LMX1B LOXL4 LPCAT1 LRATD2 LRP12 LRRC8B LY86 LYST MAFB MAL2 MAN2B2 MAP2K6 MAP3K5 MARCHF10 MARCO MED13 MEN1 MFSD11 MGAT5 MGAT5B MICOS13 MLN MLYCD MMP14 MMP16 MPHOSPH6 MROH5 MRPL43 MRPL45 MSRB3 MTHFSD MTSS1 MYADM MYC MYO16 MYRF NBPF10 NBPF15 NBPF20 NCALD NDRG1 NECTIN1 NFATC1 NFKB2 NIBAN2 NKX2-3 NLRP12 NLRP9 NME5 NMT2 NOLC1 NOMO1 NOP14 NPIPB5 NPLOC4 NPTX1 NR3C1 NT5C2 NTAQ1 NTRK3 OAT OBSCN ODAD1 OR4F16 OR7A17 PABPC1 PAK4 PALLD PARD6G PAX7 PDGFRA PDZD8 PECAM1 PEMT PHACTR3 PHF21B PIEZO1 PIGU PIK3AP1 PITPNC1 PITRM1 PKD1L1 PKD1L2 PLCB4 PLCE1 PLCG2 PLPP4 PNLIPRP3 POLD3 POLL POLR2K POU5F1B PPARGC1B PPP2R2C PPP2R3B PPY PRAC1 PRCD PRKAR1A PRKCA PRKX PRR5 PSD PSRC1 PTGR1 PTK2 PTPN11 PTPN20 PTPRN2 PTPRS PTPRU PYCR1 PYCR3 QRICH2 QTGAL R3HCC1L RAB11FIP2 RAB37 RAB40B RAB4A RALYL RAN RANBP6 RAPGEF1 RASGRF2 RBFOX3 RBM20 RBM4 RCOR1 RGS22 RGS9 RHPN1 RIPK2 RNASE10 RNF139 RNF19A RNF213 RPH3AL RPL38 RPP21 RPTOR RRM2B RUMY2 S100A5 SAMD12 SBNO2 SBSPON SCGB2B2 SCN10A SCNN1B SDC2 SDK1 SDK2 SEMA6A SETD3 SFPQ SFSWAP SGCA SHOC2 SHOX SHTN1 SIPA1L3 SLC1A3 SLC24A4 SLC25A19 SLC25A48 SLC2A4RG SLC30A8 SLC35B1 SLC35F6 SLC45A4 SLC9C1 SMAD7 SMC3 SMNDC1 SMOC2 SNX31 SORBS2 SORCS1 SOX9 SP110 SPACDR SPAG9 SPATA21 SPINK4 SPMAP2 SPMIP6 SPOPL SPSB1 SRP68 SSBP3 SSC5D ST3GAL1 ST3GAL6 ST6GALNAC1 ST6GALNAC2 STARD3 STK3 STOM STOML1 SUDS3 SULF1 SYT2 SZRD1 TAC4 TAF1C TAF2 TAF4B TANC2 TAOK3 TBC1D16 TBC1D31 TBCCD1 TBCD TBKBP1 TBX18 TBX2 TCF24 TCF7L2 TERF1 TEX19 TGFA TMEM114 TMEM115 TMEM119 TMEM150C TMEM177 TMEM181 TMEM184B TMEM65 TMEM74 TMEM92 TNFRSF11B TNFRSF13B TNFRSF13C TNPO1 TNS1 TOB1 TP63 TPD52 TRAPPC9 TRIB1 TRIM17 TRIM37 TRIM55 TRIM63 TRIM8 TRIO TRIQK TRPA1 TRPM4 TRPS1 TRPV3 TRUB1 TSNARE1 TSPYL5 TTLL6 TUBB3 TULP4 TVP23A TYW2 UBAC2 UBE2G2 UBXN2B UCHL5 UPF1 USP32 UTP18 UTS2 UVSSA VAV1 VAX1 VPS13B VPS41 VRK1 VXN WASHC1 WDR11 WDR54 WDR7 WFIKKN2 WIPI1 WNT10A WSCD2 WWTR1 XKR6 XPNPEP1 YPEL2 ZBTB10 ZBTB20 ZC3H18 ZFP36L1 ZFPM2 ZHX1 ZHX2 ZMYND11 ZMYND8 ZNF287 ZNF469 ZNF638 ZNF704

Column: 41388_2020_1591_MOESM9_ESM.xlsx-annotated_1kb_overlap_G9a_H3K9m-Unnamed_17
Caption: functional role of G9a HMTase activity in CCSC populations from patient-derived tumor samples (Fig. S**4**)  Table-S4
Genes (568): ABCA8 ABCF2 ACACB ACSF3 ACTG1 ADAMTS17 ADAP1 ADAR ADCY8 ADCY9 ADGRD1 ADM ADPRHL1 ADRA2A AKR1E2 AMPD3 ANK3 ANKRD10 ANKRD11 ANO1 ANXA13 APOH APPBP2 ARHGEF18 ARHGEF19 ARMH3 ASAP1 ATAD3C ATE1 ATP1A4 ATRNL1 B3GALT2 BAG3 BANP BRD4 BRMS1L BRSK2 BTAF1 BUB3 C10orf120 C10orf90 C16orf46 C16orf82 C16orf95 C1orf94 C2CD2 C8orf89 CA10 CA11 CA4 CA5A CABP5 CACNA1A CACNA1G CACNA2D3 CACNG1 CACNG3 CACNG4 CACNG5 CACNG7 CACUL1 CALCOCO2 CAPZB CBFA2T3 CCBE1 CCDC137 CCDC40 CCND1 CCSER1 CD200 CD22 CD300A CD300E CD300LD CD300LF CD40 CD44 CDC42EP4 CDH17 CDK5R2 CECR2 CENPN CEP112 CFAP126 CFAP73 CHCT1 CHD5 CHEK2 CHRAC1 CHST15 CHST2 CIMAP1D CIZ1 CLTC CMIP CNBD1 CNN3 CNNM1 CNPY1 COL14A1 COL22A1 COL26A1 COL5A1 COL8A1 COTL1 COX6C CPEB4 CPLANE2 CPQ CPXM2 CRISPLD2 CRTAC1 CSF3R CSNK2A3 CTBP2 CTHRC1 CXCR2 CYB561 CYGB CYP11B2 CYTH1 DCAF4L2 DCBLD2 DDX55 DEFB116 DERL1 DHX8 DISP3 DLX4 DMBT1 DNAAF1 DNAH17 DNAH2 DNAH6 DNAI2 DNAJC5B DNM3 DNTT DPCD DRC8 DSCC1 DUS1L DUSP12 DUSP4 DYNC2LI1 E2F3 EEF1AKMT1 EFCAB13 EFCAB3 EFR3A ELOVL3 EMC2 EMC8 ENGASE ENHO ENTREP2 EPPK1 EPS8 EPS8L2 ERICH1 ERN1 ESYT2 EXOC6B EYA2 FAAP20 FAM135B FAM204A FAM20A FAM241B FAM53A FAM53B FANCA FANK1 FBXO42 FBXO43 FBXW7 FCHO1 FGFR2 FLNB FN3K FOCAD FOXL1 GAP43 GBF1 GCSAM GDPD5 GEM GFRA1 GIP GLDN GLIS3 GNA12 GNAT2 GNG13 GOLGA1 GOLGA7B GPAM GPR26 GPRC5B GPRC5C GRID1 GRIP2 GRK5 GSAP GSDMB GSDMC GSE1 GTF2E1 H2AC25 H2BC26 H3-4 HACD3 HAS2 HAS3 HBD HDAC5 HELZ HIF1AN HJV HMGA2 HMHB1 HNF1B HNF4G HNMT HNRNPCL2 HOXB3 HPCAL1 HPS1 HPSE2 HRNR HS3ST2 HSBP1 HSPA12A ICAM2 ICOSLG IER2 IFITM3 IFT43 IKZF3 IL10 INSR IRF8 IRX4 JAG1 JAML JPH3 JPT1 KCNB2 KCNG4 KCNIP2 KCNJ2 KCNK13 KCNK18 KCNK9 KCNQ3 KEAP1 KLF10 KLHDC4 KLHL36 KPNA7 KRTAP12-2 KRTAP13-3 KRTAP2-2 LAMP1 LEAP2 LGR6 LIG1 LMF1 LMX1B LOXL4 LPCAT1 LRATD2 LRP12 LRRC8B LY86 LYST MAFB MAL2 MAN2B2 MAP2K6 MAP3K5 MARCO MED13 MEN1 MFSD11 MGAT5 MGAT5B MICOS13 MLN MLYCD MMP14 MMP16 MPHOSPH6 MROH5 MRPL43 MRPL45 MSRB3 MTHFSD MTSS1 MYADM MYC MYO16 MYRF NBPF10 NBPF15 NBPF20 NCALD NDRG1 NECTIN1 NFATC1 NFKB2 NIBAN2 NKX2-3 NLRP12 NLRP9 NME5 NMT2 NOLC1 NOMO1 NOP14 NPIPB5 NPLOC4 NPTX1 NR3C1 NT5C2 NTAQ1 NTRK3 OAT OBSCN ODAD1 OR4F16 OR7A17 PABPC1 PAK4 PALLD PARD6G PAX7 PDGFRA PDZD8 PECAM1 PEMT PHACTR3 PHF21B PIEZO1 PIGU PIK3AP1 PITPNC1 PITRM1 PKD1L1 PKD1L2 PLCB4 PLCE1 PLCG2 PLPP4 PNLIPRP3 POLD3 POLL POLR2K POU5F1B PPARGC1B PPP2R2C PPP2R3B PPY PRAC1 PRCD PRKAR1A PRKCA PRKX PRR5 PSD PSRC1 PTGR1 PTK2 PTPN11 PTPN20 PTPRN2 PTPRS PTPRU PYCR1 PYCR3 QRICH2 QTGAL R3HCC1L RAB11FIP2 RAB37 RAB40B RAB4A RALYL RAN RANBP6 RAPGEF1 RASGRF2 RBFOX3 RBM20 RBM4 RCOR1 RGS22 RGS9 RHPN1 RIPK2 RNASE10 RNF139 RNF19A RNF213 RPH3AL RPL38 RPP21 RPTOR RRM2B RUMY2 S100A5 SAMD12 SBNO2 SBSPON SCGB2B2 SCN10A SCNN1B SDC2 SDK1 SDK2 SEMA6A SEPTIN4 SETD3 SFPQ SFSWAP SGCA SHOC2 SHOX SHTN1 SIPA1L3 SLC1A3 SLC24A4 SLC25A19 SLC25A48 SLC2A4RG SLC30A8 SLC35B1 SLC35F6 SLC45A4 SLC9C1 SMAD7 SMC3 SMNDC1 SMOC2 SNX31 SORBS2 SORCS1 SOX9 SP110 SPACDR SPAG9 SPATA21 SPINK4 SPMAP2 SPMIP6 SPOPL SPSB1 SRP68 SSBP3 SSC5D ST3GAL1 ST3GAL6 ST6GALNAC1 ST6GALNAC2 STARD3 STK3 STOM STOML1 SUDS3 SULF1 SYT2 SZRD1 TAC4 TAF1C TAF2 TAF4B TANC2 TAOK3 TBC1D16 TBC1D31 TBCCD1 TBCD TBKBP1 TBX18 TBX2 TCF24 TCF7L2 TERF1 TEX19 TGFA TMEM114 TMEM115 TMEM119 TMEM150C TMEM177 TMEM181 TMEM184B TMEM65 TMEM74 TMEM92 TNFRSF11B TNFRSF13B TNFRSF13C TNPO1 TNS1 TOB1 TP63 TPD52 TRAPPC9 TRIB1 TRIM17 TRIM37 TRIM55 TRIM63 TRIM8 TRIO TRIQK TRPA1 TRPM4 TRPS1 TRPV3 TRUB1 TSNARE1 TSPYL5 TTLL6 TUBB3 TULP4 TVP23A TYW2 UBAC2 UBE2G2 UBXN2B UCHL5 UPF1 USP32 UTP18 UTS2 VAV1 VAX1 VPS13B VPS41 VRK1 VXN WASHC1 WDR11 WDR54 WDR7 WFIKKN2 WIPI1 WNT10A WSCD2 WWTR1 XKR6 XPNPEP1 YPEL2 ZBTB10 ZBTB20 ZC3H18 ZFP36L1 ZFPM2 ZHX1 ZHX2 ZMYND11 ZMYND8 ZNF287 ZNF469 ZNF638 ZNF704
